Paper: PMC3736571
Gene lists read by software from the paper's tables and supplementary files (Rummagene). Names were converted to human gene symbols, whatever the organism studied; row order is not kept.

Column: v1.xml-Table_2-GeneSymbol
Genes (18): ASXL1, BCOR, BOD1L1, CACNA1E, CBL, DNMT3A, DST, EZH2, IDH2, NF1, NRAS, RUNX1, SETBP1, SF3B1, STAG2, TET2, TP53, U2AF1
